Gene lists read by software from the paper's tables and supplementary files (Rummagene). Names were converted to human gene symbols, whatever the organism studied; row order is not kept.

Genes (1234): SHLD1 ACTR2 EMC8 NKIRAS2 PRELID3B ARLN AIDA TMEM222 RCHY1 H2BC21 PRTFDC1 SPX BEX4 STOM SLC18A2 DEGS1 PDCD2 ZDHHC20 RNASEH2B SERTAD2 ARPC5 PPIC ERGIC1 MED4 MBD2 SNAP23 SH2D1B ZBTB22 KCTD5 ANKRD55 PCGF5 TPRG1L RPL4 CGRRF1 CSNK2A1 GLRX5 CD164 ARMC1 CCDC6 CWC27 LPGAT1 PTP4A2 DIPK1C PPP3R1 RAB5C ATG3 EFCAB11 ETV2 ADIPOR1 CERS6 PRKAR2B FXN BCAT1 ARPC2 SLC35F2 COQ10B BCAR3 CENPU PTTG1IP HSD17B11 CD55 NPM1 PGAM5 PCSK1N AP1AR SUCLG2 TGFBR2 RAC2 ITPK1 TRIM69 IDI1 HACD3 TUSC3 TRAM1 AKIRIN1 MLF1 SLC7A8 PLSCR1 METTL21A TMEM185B GNG12 SRP72 KLK1 RRM2B YWHAG AJM1 RITA1 CBL COPS4 SSU72 SACK1A NUDT6 SCARB2 ZBED11 SORD RAB7A GMPR ARL8A PIERCE1 VBP1 LGALS12 ARF1 MND1 CCNI HEPACAM2 EIF4G2 QDPR STMP1 SIAH2 DESI2 SPRYD7 NRSN2 IER3IP1 CT55 CAPZB NUDT19 MTX2 DCTN6 C8orf58 UBE2G1 CTF1 CALM1 HYKK CLIC2 RRP36 SERINC1 SLC39A8 MTCP1 SYPL1 BCL2L11 SLA2 BLCAP CNN1 ARL2BP ONECUT2 EEIG2 LYPLA1 CHCHD7 TIMCC PPP1R2 CCND2 NEK2 TMEM11 CCDC90B TIMMDC1 GRID1 LTA4H SPRING1 GNAS CILK1 THEM4 PGRMC2 MRPS15 CHRAC1 FBXO27 SCAND3 DCAF10 DSC2 TCAIM ECHDC3 ARPP19 PARG PSME3 CTSS CNRIP1 MARCKSL1 SPTSSA RB1 LLPH CTNNAL1 RFESD DUSP21 STYX TCEA1 ELF4 BRD3OS ST13 BATF3 CLNS1A CARM1 FAM89B SOCS2 KLF3 TMED2 SSBP3 BCL10 PROS1 SLC19A2 ZDHHC4 SERPINB1 CDK2AP1 SLC35A5 NXT2 BCL7B ARL3 THEM6 SPAG16 HNRNPA1L3 C12orf76 SPATA21 PNRC2 ZFAND6 KXD1 RILPL2 AAGAB SLC30A9 DPM2 NHEJ1 DAP CCNB1IP1 MTIF3 CRADD SPACA9 LSM12 VIM NDUFA5 PAIP1 RHOT1 S100A10 RERG SKA3 EBAG9 RFXAP TEX261 METTL9 IKZF5 IARS2 ACTR10 KRT12 FLYWCH2 UTS2 SURF4 ARL6IP1 RAB1B RPA1 CD82 FBXO25 BATF2 AMZ2 C5orf15 MRPL42 CEBPD PTBP3 SLC38A1 CTNNBIP1 ATPAF1 GPN1 CAPN12 MSN PPP2R5A DUSP22 SH3GL3 PTMA MSRA DCPS PCNP ARL5B PABPC3 TOMM22 ATP6V0E2 MFF DNAL1 CNBP SNX24 LYRM2 ATP6V1C1 POLB HDGF CREM LDOC1 FAM168B LINGO3 PPP1R18 SUMO3 RSL24D1 CYRIB FUCA1 YBEY APH1A TCTA IFT52 DUSP28 SETD3 HJV HMGN2 ELK1 VPS26A EI24 RAB14 RALA ASS1 ME1 HPCAL1 CISD2 LYRM1 ZNF273 NTAN1 FAAP24 LRRC59 RDH14 LYSMD3 FAM241A ME2 EIF3D VDAC1 ATXN7L3B PKIG PTS POGLUT3 DNAJB6 ISOC1 ERO1A GNB1 CASP3 NCBP2 GPAT3 LSM8 RCN2 NDFIP2 TMEM45A ZNF524 GALNT1 OSTF1 CRIPT CALU POLDIP2 ATP6AP2 REEP5 LNX2 EAF1 NUTM2D PCDHGA5 GLUL CRLS1 INIP ABRACL RAB2A PCGF6 ZNF138 COQ2 UBE2D4 MCUR1 OR51B5 TMEM263 MYL11 MOB1A SMS TBP ICMT DEK PELI1 MRPL49 NUDT15 ITGB1BP1 BZW2 EIF3H PPP6C AP1S2 PLPBP GEMIN6 ATXN1L LEF1 TLE5 PSTK FAM3C SKP2 NT5DC1 ASAH1 PSMD10 TMEM182 APIP TMCO1 ACTB PDCL AKIRIN2 MRPS10 CDK7 FBXO7 UBE2D2 GLTP SRD5A1 MYCBP SH3BGRL2 PTPN11 POLE3 STOML2 MBTPS2 GNPNAT1 BLOC1S2 PRPS1 TMEM106C IFNGR2 ZNF688 WIPI1 GOLPH3 VMA21 REEP3 COQ10A SPARC CALM3 SNAPC5 C1orf198 OARD1 MRPS14 EFHD2 PHLDA1 KCTD7 PRKAR2A LTAP1 COPS3 LVRN MKKS ANP32E CYB5R4 CANX SCCPDH MANBAL STK40 SSRP1 SLC35D2 CNN2 ZMAT3 YIPF1 CDKN3 SCP2 HTATIP2 GABRG1 MED31 PDXP ZNF706 NDC1 ZNF358 UCHL3 TMEM209 DTX3L ZFAND1 CNOT7 CDC50A MAZ KARS1 SLC25A33 DLL3 HERPUD2 SPIN4 IL15RA ZC3H11B RWDD4 TFG CREBL2 MAP1LC3B AP5B1 MRGBP PIGH PLAGL2 ST6GALNAC2 MOSPD1 RTN3 PPP1R14C LITAF SMYD3 SLC35A1 ACAA2 SRSF9 RAB10 IFT22 BNIP3L RAB8B DCK SMIM7 RAB22A FUNDC1 CENPA SBDS AGPAT5 NSL1 UBLCP1 MCFD2 CACYBP PPP2R5E SLC71A2 STARD7 CBFB POLR3F GOLT1B DERA POLR1E GGCT TMED7 NOB1 FYTTD1 DCAF12 PUDP GLO1 PPP1R11 CMSS1 CHMP3 NEK7 RIPK2 PIP4P2 SARAF C17orf58 GSTA4 HMGN4 SGPP1 RNF38 TM2D1 VTA1 E2F5 PSMB2 BORCS7 TMEM223 PRKACA VTI1B GAGE1 ARV1 RUMY4 BBS10 TP53RK UBL3 NRAS SHISA5 PNRC1 MTMR2 CCDC117 SMAGP MED28 AP3S1 INTS12 GGPS1 SLC1A4 GDI2 RPL3 RYBP SRP19 TSG101 CDK8 RNF103 INSIG1 FEZ1 DCAF7 GLIPR2 SLC30A1 EPCAM STN1 GCLM SRRD PNPO PDIA6 GPX8 CITED2 PIGU FASTKD5 SLC35A4 NUDT3 SLC25A20 RNF141 SELENOP ATP6V1E2 NUDT4B LAMP2 ENSA MORN4 MAX CD59 AGBL5 DHFR TWSG1 CLIC4 ETF1 LILRA2 SLC25A26 ZNF681 OAF TAF12 CENPH PTPRR SMIM15 RSU1 KLK13 JRK YKT6 SVIP CDCA4 DHCR24 ELFN1 NGRN LAMP1 VAMP3 EIF5AL1 ENTREP3 ERG28 LIN28B TMEM97 B3GAT2 SEPTIN7 NINJ1 TMBIM1 GSKIP ERFE HERC3 CYB5R5 HDIP1 SELPLG COA5 LRRIQ3 STAU1 NT5C3B ADA SLC30A5 PLAAT1 RRAS2 USP51 EID1 MTMR6 YOD1 SINHCAF STK24 ZCCHC10 RNF13 STK26 TSEN15 TMX4 APEX1 PCBP1 EEF2 FBXO8 PI4K2B TMEM179B UBE2J1 ERCC8 ZCCHC3 SNX3 FKBP1C COTL1 PCDHGB2 SLC25A15 MED30 HNMT PPCS RAD23A MRAP2 BLOC1S6 TMEM254 POLR2D SETSIP C11orf68 FAM216A DNAJA2 YRDC MED8 TRPM2 SUMO2 PARL HNRNPA1 GPR3 MS4A3 CS BAG1 RWDD2B APOBEC3C CCL2 DDIAS CHAMP1 ATXN10 RAD23B HIBADH PIM2 SNAP29 PEDS1 EIF3L FKBP7 TMEM167A UBE2A XTBD1 XBP1 PAIP2B TMEM167B CCDC69 TCEAL8 NAA30 C15orf61 ETV4 C9orf85 NIPA2 MIMS2 TIPRL TMED5 DCAF4L2 ARMC10 EIF4B GET1 GOLGA7 GNS ECHDC1 TSPAN3 HOXB9 SPCS3 UBE2F TAF13 EXOC1L LYZ C9orf40 PSMG1 AZI2 GINS3 PTPN9 FBXO4 EXTL2 RAD21 ADO MXI1 NAP1L1 AMD1 GYPE TMEM158 RNF227 CAPZA2 FNDC10 PARP16 PCTP PIGC RAB27B SLC25A46 MMD GMFB MEAF6 RAB28 RNF11 CTSB MAPKAPK3 SMIM10 PPP1CC NSA2 STRAP SUMO1 PITHD1 AGPAT1 HAUS2 ABCB10 TMEM128 TMEM69 RAB1A YWHAQ LAMP3 GDE1 ZNF324B PHF10 TKT TMEM123 TYW3 RTL10 NECAB1 PLEKHA3 USP18 PRPS2 EIF5A2 FKBP1A MTURN H2AZ2 CMBL MTFMT TAF11 ISCA2 GCK MAGEC2 FHL3 CHPT1 YBX1 U2AF1 SNX10 SLC25A21 TMEM250 MTFR1 ZNF480 SLC66A3 DTD2 GINM1 CCNC SLC50A1 INO80C MAPK1 ODC1 UBXN2A RNF138 TUBB TEAD4 GYG1 FEV UTP14C SLC25A38 CALM2 NDN DCTN4 GLMP LAPTM4A SPG21 TMEM9B NRIP3 PRKAR1A BTG1 FCER1G TOMM34 PFDN1 DBNDD1 PAK2 CEP20 SMAD6 FANCF OLA1 DPH5 MAPRE2 CDC42SE2 ABITRAM MANSC1 FGF13 HSPA8 TPD52L1 SYNGR1 DRAM1 ABHD14B RHNO1 CMAS MRPS17 PPP2R5C PRR9 CMPK2 COX15 CD47 LCMT1 RAB31 BIRC5 FDX1 LRCH2 FGG SCD TRAPPC2 ISCU CSNK1G3 NUDT7 KYAT3 MBNL3 RAB21 EIF3E KDM1B RBM18 SIKE1 RSPH10B KCTD6 C8orf88 RAB6A S100A16 ALDH9A1 COA1 ERH UCK2 AGFG1 OAZ2 FBXO45 RAC1 OCIAD1 PLEKHO2 CTBS ENOPH1 STXBP6 B3GALT9 PHYH COL4A2 STARD3NL GTF3A KLK8 MTPN UBE2N MOCS2 RAP2A RPL5 SMIM13 SIGMAR1 ACSBG1 ARSB FAM89A C18orf32 CCNA2 LDAF1 PER3 PRR16 SLAMF6 SLC35B4 GPR160 CCND3 IMPACT SPMIP4 CMC4 NRBF2 CCDC126 ULBP1 NANP ORMDL2 EXOSC6 ARPC1A TPGS2 UBE2D1 CRYL1 LIMS1 LYN UBE2B TUSC2 PHC2 EIF5A NDFIP1 TMEM170A NIPSNAP3A KCNK9 PMP22 KDELR1 TMEM38B GTF3C6 UROS TMEM126B GABARAPL1 CDC42EP1 ZNF569 UBE2D3 PIGX CEBPG KDSR TMEM64 NUDCD2 SLC39A9 C4orf46 VKORC1L1 MRPL50 TRIM7 IFT20 CCNJ IMPA2 SFT2D1 FKBP5 MYBL2 SRD5A3 CHP1 ZNF277 HINT3 RWDD1 RNF24 LZIC FNDC4 GABPA ATG5 TIMM22 CRYAB ITGB3BP BTBD1 MAT2B BIN1 PLAC1 SERPINB9 CNFN BCL2L13 RRAS ELOVL7 TDP2 UBQLN2 ALG2 ANAPC16 DAZAP2 ZFAND3 IKBIP KHDRBS1 UBA2 KDELR2 CCDC71L TMED10 NMI THOC3 MRPS27 ANAPC10 HSPA13 CDKN1A DCPH1 POLR2M CDC42 GOT2 YIPF5 PTDSS1 PFDN4 PPP1R3G PTPN2 MMGT1 DYNLT3 HADH NAA50 RAB4A TMEM107 CIPC AFP CD53 NIPSNAP2 LIN7C CCDC50 NUDT4 HMGN1 SLC16A1 CYB5A SAMD13 VAPB SNX12 CAV2 MAP2K5 EIF4EBP2 ZBED8 TMEM248 TRIQK PPT1 IGFBP4 NONO PDCD10 ANKRD49 TCN1 TMEM192 COPS8 TPD52L2 PSPH HOXB7 GTF2H5 ATP1B2 MRPL3 PABIR3 FAM120AOS TDO2 RBM12 CRTAP GINS2 YWHAZ METTL23 BPGM BEND6 UBR7 GPD1L CGGBP1 EIF4E3 MYADM THAP4 FUCA2 SKA2 UBE2E3 XK MAOA EFNA3 STRADB KIAA0040 BNIP3 MIS18A TBCA PPP1CB RNF2 SDHC TSPAN13 CSNK2A2 CEP19 PRKRA MRFAP1 TESMIN SLC25A32 TPMT ALYREF IPMK SMAP2 SLC35F6 WSB2 MCMBP C6orf120 CPTP PEA15 SKA1 C8orf33 TFDP1 PAIP2 BAG4 GALNT8 PRXL2C LSM1 TM2D3 C12orf56 AK6 SH3BGRL CSRP1 B4GALT1 CALB1 TMEM33 GXYLT2 DAPP1 PLA2G12A ZMPSTE24 CHMP4B UBXN2B RFK PCDHGB6 TRIAP1 YEATS4 AP5S1 MRPL30 SRPRB SSR3 SCOC CAVIN2 ZNF599 TMEM101 WWC3 RTN4 KRAS ANXA11 ANP32B RAB6D HSD17B12 CMPK1 F2R RFLNB CAMTA1 SYS1 DPH3 STEAP3 ATP23 RPN1 RHEB HPGD MRPS35 YBX3 STS GBA3 CMTM3 SDHAF2 QPRT ITM2A ZNF92 MSX1 RNF182 TFAM RTCA PISD KRCC1 PYM1 POPDC3 VAMP4 FHL2 PRNP ELAVL1 C22orf39 TLCD4 SETD9 DOLPP1 CHIC2 YWHAB SLC25A43 CHMP2B DDA1 DCTD C15orf40 LEPROTL1 TATDN3 ISCA1 GLUD1 LMO4 NDRG3 FOLR1 LRRC58 ZCRB1 COA8 LAMTOR1 TICAM1 LGALS3 HDGFL3 YPEL5 SH3GLB1 TOMM20 C4orf33 OR51B4 RNF130 TAF9B ASNSD1 SPINT2 TSN MARS2 TWF1 CYP4V2 MZT1 EIF1AX PIGA PPDPFL NUS1 GSR RMI2 C1orf50 NSMCE3 FAM174A DNAJC15 RALB ARPIN-AP3S2 CORO2A RABIF PROB1 CHCHD4 TMEM106B TMEM216 ABRAXAS1 IFT27 CYP51A1 PRR13 UBE2V2 IFNAR1 DNAL4 SNRNP27 UFC1 TBPL1 SDCBP UBE2K CENPS LYRM9 ST3GAL4 TMEM43 ACP1 NUTF2 UBE2E1 ZCCHC9 WASF1 HTD2 SCAMP1 CMTM6 PDE6D CNOT6 SPAST MMP24OS SAR1A EXOC5 SEC14L6
Column: 13059_2016_878_MOESM3_ESM.xlsx-clusters_txt-clus4

Genes (1439): TTC39A GNL1 EGLN1 ITPRIPL1 TMEM203 EXOC3L1 KLHL36 BOK BICD1 NET1 HILPDA CHST3 LRFN1 PIM3 PHF13 BRD3 ZNF805 IFT54 KLF9 ZNF263 TRAF3 CENPL C1GALT1 CHD7 ZNF646 SDC3 FAM110A FOXA3 ZNF780A TSPAN17 GPBP1L1 SOCS5 TATDN2 SPTBN1 CMTM4 ZNF18 PAXIP1 SLC25A23 PRF1 CRACR2A ZNF311 SKOR1 LZTS3 SNCA MLYCD DIRAS1 ZNF613 NIF3L1 APH1B ZNF517 VSTM4 NIPA1 LHX6 ZNF518B FJX1 MIMS1 GRK6 TAL1 ZNF501 ZIK1 B4GAT1 SMPD1 NR4A1 ADAT1 PPP2CB SLC35C1 NOXO1 UNC5B SETD1B SKI MSL2 PITX1 TP53I11 ADCY3 GGACT GUCD1 GID8 CANT1 LATS2 C1orf74 TBC1D12 SEMA4D CDR2L ADORA2B TBC1D14 PRKD3 MYORG TCF20 APOL2 ZNF317 KHSRP E2F6 SLC25A30 RNF43 DCHS1 SESN2 SRF NYAP1 FURIN PDGFB WFIKKN1 NETO2 ZNF496 RHOH OXSR1 MGAT5 CDV3 STIM1 NR4A2 PRDM4 ARIH2 MID1IP1 FAM53C DNMT3A RIC8A ZNF775 ZNF607 KLHL26 RNF41 RAB40C MTG2 TBC1D10B THAP11 PPM1A MAP3K21 GNAZ MAPKAPK2 CELSR3 NT5DC3 CDR2 URGCP DHX33 ORMDL3 LRFN4 ZSCAN22 MMAA RHOB SMCR8 RNF122 DENND5A PFKFB3 ZNF444 KCNE3 RANBP6 CELSR2 CHSY1 METRNL TGIF1 PPP1R15A COLGALT2 ITPRID2 APOLD1 OGFOD3 RAB43 HNRNPL ATF3 SOCS3 RHOV NR2F6 PPP1R26 CSPG5 HS6ST1 PLCL1 TNKS2 SMAD3 CENPO FOXK1 ZNF26 FAM161B AZIN1 SH3GL1 TOR4A SPEN SEPTIN9 THRB ZBTB4 INTS14 ASCL2 SYDE2 ZNF182 ZC3H4 LRIF1 PLEKHF1 CTDP1 NOD1 MED9 STK35 PURA CNST ZBTB14 CLPTM1L HNRNPA0 ABHD17B DUSP9 SMUG1 GPBP1 PIK3CD RSAD1 FOXK2 ING1 TK2 CSNK1G2 DCBLD1 LRRC8D TMEM273 ING2 FAM199X CYB561D1 DYRK2 MAP6D1 SPRED1 PRPF4 CYP26A1 BACH2 GALNTL6 PLEKHO1 CDK6 ZDHHC18 SLC19A1 FOXA1 BAHD1 RCOR2 JUN EPOR SACS FOXR2 RNF167 DNAJB1 FEM1B FBXW2 BLOC1S3 NKRF CYTH1 CDC25A CYREN LMTK1 DIXDC1 RRAGC TFEB TIGD5 AMIGO2 TBC1D22B MAPK8IP1 PITPNC1 ZNF623 LCA5 PHF23 IFT70B ETS1 FOXP4 FBXO42 SAMD8 DUSP5 FBXO5 VIRMA BCL9L KLHL2 SLC25A37 PRRC2A FZD8 TXLNA GRK3 SPTB TNFRSF1A RUSC2 COMMD5 ZBTB5 WDR5 MAP2K3 PALM3 KREMEN1 ZFP62 IL18R1 BRPF3 ZFP69 ELAC1 ZNF48 RNF168 APOL4 DEDD2 B3GNT8 SEMA6B TMEM41A BIRC2 NAXD ZNF668 CYBC1 THAP12 MMP23B ZBTB6 IQSEC1 KCTD3 TULP4 PPFIBP2 LSM14B HDHD3 PASD1 ARL15 ACVR1B ASPNAT ZNF426 TSC22D2 PGBD1 RAPGEF1 RNF139 GEMIN4 ASXL1 PWWP2B ANKEF1 E2F3 LIG4 MMP15 FAM78B CSRNP1 BICRAL WTAP MEX3C ZBTB46 ZNF696 MAGEF1 CERK HIC2 PLEKHF2 MOB3C MOCS3 SQLE DOCK9 ARID1A SPRY2 AKT1S1 TRIM58 MGAT1 TNFRSF1B P2RY1 TNIP2 ICOSLG KLF10 ERRFI1 PANK1 ATP8B2 TMEM184A RAP2C KAZALD1 ZFAND5 ST6GAL1 ZNF304 TGIF2 FYN B4GALT5 NDST1 FAM171A1 AXIN2 LRG1 PLPPR3 CHMP4C TSPAN14 B4GALT7 EN1 DCTN5 GJC2 ABL1 ATP9A JADE1 CABLES2 ZIC2 NR5A2 FBXL14 FAM53B EXT1 TAF7 SEMA4F CDC42EP4 ZFP41 RARG ZKSCAN5 SLC25A42 TYW2 KCTD15 ZNF189 ZDHHC7 STK11 INF2 VWA1 RMND5A IRGQ PIP4K2A TMCC2 KMT2B ZNF184 NHSL3 ABHD16B SHOX2 AKAP1 NEU4 B3GALT6 TET3 PAM PPP1R8 DNAJB5 WNT5B KCNG1 ARHGAP30 JRKL UBE2J2 PARD6B ZBTB39 CTDSP1 FZD1 SNTA1 C1QL4 RCL1 BAP1 GPR85 RAG2 ST3GAL1 ZNF687 NR1I3 FIZ1 EPM2A SLC67A2 IRF2BP2 GPR68 ZBTB12 TWNK B4GALT2 ZCCHC2 STK38 DEXI ASB13 NCR3LG1 KLF13 PDP1 PPM1G SPRY4 ARHGAP22 HABP4 TMEM127 ADCK2 DGAT2 LPIN2 SACK1G GRB10 HDAC3 MMEL1 WDR53 KIF3C PTGR3 CDK5R1 RCC2 CRKL SENP5 IL4R CDH4 BCOR PRMT2 LRFN5 SH3BP5L MSANTD4 C19orf12 PPP1R15B ZNF275 NIN IGSF3 LRRC61 DCLRE1A AXL CDK19 NR2F2 NF2 VPS54 ADNP FAM43A LRRC20 OTULIN URB2 TENT5B CCNY KMT2D VCF1 FUT1 IL17D IL17REL ZHX1 EIF2AK4 GOLGA5 GNA12 FAM110D JADE2 RNF19B ZNF618 MAP3K3 ADIPOR2 NFATC1 ZNF609 IGF1R IRF2BPL KLF16 FZD2 CCDC71 WBP1L PRR5L TBL1X FADD EIF1AD GAS2L1 CCR10 ZNF180 LPCAT1 C1orf216 NEIL2 KLHL21 CAPN15 NCK2 UBIAD1 ZNF628 ZMIZ1 EMILIN1 GPR176 ZNF324 C12orf43 PRRT3 ZNF75D ARMC5 SH3TC2 MISP3 BTBD3 HK1 KIAA1958 SLC35H1 HEYL ZBTB26 CRK CHTOP TYRO3 RAB3IL1 KCNK5 ZBTB18 ZC3H11A KLHL15 PCNX3 ZNF584 BRD1 TRIB1 MEIS2 LINGO1 PRKX CES2 ZNF146 SMOX CHST12 NUP50 RUMY2 PLEKHA8 TMEM184C GPT2 TREML2 IGSF11 TENT5A TRIM63 ZNF615 FBXL19 ST3GAL5 AGO4 TRAM2 IER2 UBE2Q1 TMEM65 FRAT2 BAG5 TNFRSF8 ZNF281 HPS4 BBS12 APBA2 BRD7 HK2 TRIM44 TGFBR1 USF3 PIGV ZNF490 WDR89 AMMECR1L EIF4G1 MAP4K4 MXD4 DHH RHBDD1 TIGD3 KANK2 ZSCAN29 KAT14 CSGALNACT2 GFOD1 NCOA6 GIMAP6 CXXC5 PARD6A RAP2B DNAAF2 SNAP47 SET CNOT8 SAP30L GMCL1 IQANK1 HTATSF1 TP53I13 BRPF1 CEP89 MIEF1 UBE2H FRAT1 APLNR STOML1 ZFP91 IKZF1 MRFAP1L2 HMX3 PGAP4 DEPDC1B DYRK1A RGS16 SLC30A10 ZNF697 GATAD2A REPIN1 HEY1 TSPYL1 FOXO3 H6PD NIPAL3 ATMIN FBXO46 PARS2 ZFTA CAMKK2 STK38L USP1 GPRIN1 SMAD7 IER5 DHRS13 AMOTL1 ZNF217 MYC USP7 F2RL3 FOXJ2 BSN MSL1 SDHAF1 GOLIM4 XXYLT1 GATA2 HIVEP2 HMX2 NKX3-2 TLE3 KCTD20 WDR81 MCL1 BICD2 ZFP36L2 AIRIM BTBD7 RARA RHOBTB2 ZNF770 BCL2L1 SYK HYAL2 VPS26B ALX4 OSBPL11 RAB6B MYLIP KIF1C WAPL APOL3 TERT FAM78A CHST2 ARRDC2 AKAP12 PLPP6 ITPRIP GRK5 KREMEN2 USH1G EOLA1 PIP5K1C TOR1AIP2 ENTPD1 PLPP2 RIPK1 LONRF1 STYK1 NPIPA5 SPATA2 AHDC1 MYEOV CSTF2T PCDH9 KLF11 RAG1 KBTBD7 BEND3 GIT1 CDCA5 BHLHA15 ZNF436 NOTCH1 CDKN1B PDE7A RIMS3 TNFAIP1 STX11 NLRP6 SLC7A5 MBD3 RETREG2 VCPIP1 VIPR2 POFUT3 GNA11 HS3ST3B1 SP6 VAV2 C6orf89 NAB2 ZSCAN25 STON2 PLXND1 ZNF677 ZNF319 PAQR4 UNC13B ZNF592 AMFR FOSL2 SFT2D2 TCFL5 GPR161 TADA2B ZNF740 STX6 NACC1 ZNF792 ARHGAP25 PTP4A3 FGF2 ARRDC4 P3H4 EFNB1 TOLLIP SYBU PARP11 CLIP2 ANKS1B KBTBD6 CDKN2D AGPAT3 ADNP2 DHRS3 BMI1 RPP25 RSPRY1 PGBD5 ZNF497 RNF166 MAP3K11 GPR55 CHMP7 PPM1B ETV3 SNPH MON1B TMEM177 CD83 SLX4IP SOCS4 MBTPS1 RPH3AL EXO5 LBH MAFF TINF2 ARL4A SERTAD3 VPS18 ZFP90 NCALD ETS2 PRX SALL2 ENTPD7 NBPF3 SNX33 GAS6 RBM47 TOR3A KIF21B ELF1 LMO2 HLF FIGNL1 TRIM8 SFMBT1 TXNDC11 SH3BP5 B3GAT1 ZNF132 PNMA8A KCNS3 USP38 SLC66A2 PKDREJ ZDHHC5 RAD51D RAB29 HHEX ZNF395 LRP10 ZNF616 IRS2 UBL4A TNFAIP8 MOB3B ALKBH5 OSGIN2 ZCCHC14 ZKSCAN4 TIGD2 POMK HPS6 ANKRD40 TMEM129 SACK1H SV2B GSPT2 ZNF318 ZNF837 NEU3 PWWP3A MFAP3L ZNF197 TENT5C DUSP19 PI4K2A ZBTB44 C1orf116 CARD11 FNDC11 TMEM81 CHST14 TIPARP JOSD1 HSPA6 SLC25A25 PEX11B FBXO34 FGF22 ZNF239 IL15 FOXO4 PRMT6 WT1 MARVELD1 ACER2 FAM171A2 SLC61A1 FAM217B ZNF165 SLC9A3 FOXL2 STARD5 MIS12 PCDHGA1 USP6NL TSC22D3 CCM2 ARID1B SDR42E1 BUD13 MAPK6 MAP1S CYTH3 CTBP1 WIPI2 GRB2 ARHGEF6 PELI2 UNC119B EHD4 CARD6 ROR2 OGFR ANKRD50 WDR82 KCNJ11 SLC35B2 ZNF30 SEPHS2 ADM2 POFUT1 TRAF4 DNAJB9 SSC4D HSPA14 FBXW11 TSHZ1 BEND7 KDM4D ZNF554 RHBDD3 ZKSCAN2 IRX5 PAQR7 MAFA ZNF322 TSSK2 PHF2 TMCC1 ZBED4 C2CD2 FANCE PANX1 DNAJC5 DMWD SOX12 ZXDB TSKU CAMSAP1 SNX9 LMTK2 MTHFR SASH1 CHST10 CRAT TNFRSF21 SLC35E2B HELZ2 C2orf68 SPATA2L PGAP6 TMEM79 TLCD3A TRIM10 LZTS2 IRAK1 C8orf82 ZNF433 MAML1 KIAA0513 NFE2L1 SLC39A7 KEAP1 FZD9 AMIGO3 ZBTB9 CAVIN1 SNX11 RBM38 NRIP1 ESRRA CBX4 IRAK2 ZBTB38 CLEC16A ZNF614 RGS12 MTCL1 PACSIN3 GRK2 HNRNPA1L2 SAPCD2 CDS2 CUEDC1 GTF3C4 GMEB2 CNKSR3 SLC10A3 LIMD1 TMEM51 ASB7 PKN1 TOR1B ZNF35 ORAI2 INTS15 WDTC1 THRA ZNF768 PRMT2IP ZNF286A ZFP92 NAIF1 MEX3D FBXO31 KBTBD2 HOMER1 JUND CEBPB PKP4 MGAT3 SLC35E4 ALKBH4 RPP14 DGCR2 ZNF778 RAB9A BBC3 FZD7 DEDD NES ZNF786 TCF19 SLC45A3 DAZAP1 SGMS1 NR3C1 EGFLAM GNAQ RASGEF1A ZNF629 SNX19 RNF145 LDLRAP1 BTG2 BMF ARMCX3 ZDHHC14 ENOX2 NLRX1 DHX32 COPG2 KCTD11 CDKN2AIP MED22 KIAA2013 NOTUM FES SAMD1 USP22 SLC71A1 NFIL3 ZKSCAN3 ANKRD13A CACFD1 ZNF134 FAM107B FOXG1 MPZL3 ZFP1 SLC52A3 MSANTD3 ZNF777 TSC22D4 LEMD2 EPHB6 FBXO33 ZNRF3 C6orf62 PCNX4 ARID3A EDARADD AXIN1 PYGO2 AP5M1 POMGNT1 SLC22A23 DLG3 ZNF672 ARMC7 USP6 LPAR5 PODXL2 POMGNT2 PATZ1 UBXN10 SMIM12 ARHGAP11A YY1 FZD5 RUMY1 THNSL1 NFKB1 ZNF787 ILRUN CADM4 ZFTRAF1 YTHDF1 SAYSD1 TSC22D1 ZNF45 PABIR1 TOB2 RNF208 MAFG ZIC5 MAP2K4 SPRY1 ARPC5L IRS1 TEX19 SEL1L3 AKT1 NKAPD1 UBN1 UBTD1 NXPE3 ACVR2B NCS1 N4BP3 YPEL2 GCC1 KCNJ4 PRKCH SLC41A1 TMEM268 ASB6 FZD4 WSCD2 SLC45A4 GLCE SENP2 GFOD2 NUDCD3 ZNF41 ZSCAN12 CCDC85C RTL6 PGBD2 TAL2 CHDH DIPK2A SLC27A4 RCAN1 PRR5 ZBTB2 PLEC PPARD FSTL3 KCTD2 GZF1 ZFX ITGB5 PJA1 IRF2BP1 KLHDC7B PPP1R16B TRAF7 GPR153 TENT4B GPSM2 HS3ST3A1 GPRASP2 TMEM140 ARRB1 TRIM56 RNF6 C19orf25 TTL NRARP GAL3ST2 GTF2A1 MMRN2 ZFYVE21 IL10RA ZZZ3 ADPRH GDF11 GRAMD4 ZSCAN32 STARD8 TBC1D1 RPS6KA3 PPP1R3B PRDM9 RTN4R B4GALT4 ZNF559 FAT1 ZNF140 PSKH1 KBTBD8 ZNF23 RAB11FIP4 INTS5 MIOS LARGE2 PCNX2 IL18RAP ZNF446 UBE3A RNF220 MYCL SPPL3 MAML2 HIPK1 RRP1B BOD1 PIM1 BAMBI GPAT4 RALBP1 CENPB SFMBT2 OTUD1 TLNRD1 TMTC2 CHTF8 RRS1 DAXX WNT3 RXRA CDC42SE1 EPHB4 ADD2 LHFPL2 CHMP6 MRAS CASP7 JARID2 ABR RAF1 PAQR8 MTSS2 TASOR CNOT12 COL6A3 ARHGAP35 CNNM4 WDR24 LRRC4B KCNK1 MTA2 MAN1A2 FAM219A NRTN PEAR1 COA7 JDP2 MFHAS1 ARF6 AHNAK ATP11C AMER1 SNAI3 CSF1 HCFC1 KDF1 GJD3 PLEKHM2 SOCS6 SHPK FKBPL ATXN7L3 TPBG KHNYN C11orf24 CD99L2 LRRC8A RCBTB1 TMEM181 KCTD21 KLF15 BCAR1 TBC1D25 BLTP3A TOPORS RAB35 BHLHE40 PROKR1 PLEKHH3 ZNRF2 SLC35E1 UBQLN4 C18orf54 SENP3 MARCHF9 PPP4R2 FEM1C DCLRE1B IPO13 HSPA1L ZNF468 HNRNPF CHML TOMM40L VENTX GFI1 SNX18 KANSL3 RWDD3 ZNF627 B3GLCT MTHFSD ALDH1B1 CCDC8 KTI12 AEN KLHL12 PLAGL1 ZNF558 C9orf78 BCL7A RAB30 LARP1 PTGFRN MUL1 ZBTB10 CEP170B ZBTB34 APEX2 EDEM1 SP5 SLC16A5 OSR2 TAF5L PMAIP1 TUBAL3 ADGRL1 ZSCAN20 MEX3B PDZD8 SGPL1 ZNF639 REXO4 SNN B3GNT2 KIF3B ZNF205 TSPAN5 DUSP16 TEF MEGF9 PHETA1 GAREM2 MACIR IL17RA PELO RPIA HAND2 B3GNT5 KIAA0930 DR1 MOAP1 FOXD2 PNMA1 ZNF329 TPRN KCNH2 CCP110 CHP2 LRATD1 MAP1A NEK6 PBX3 PCSK6 RNF26 POGK ZNF664 MTCL2 EXTL3 ZBTB7B VOPP1 HIRA GCLC FOXA2 MBOAT1 FAM220A TSSK6 RMND5B CPLANE2 ERLEC1 PDGFA PPP1R9B MILR1 EGLN3 VGLL4 CCDC102A SVEP1 SPRED2 ANKRD33B HIC1 PPM1H ZBTB42 CDKN2C OSBPL2 LMNB2 PCMTD2 AMIGO1 ENDOD1 LBX2 ARID5A TRIB2 MICALL1 RAB40B FRMD8 RUNDC1 UBAC1 ZBTB7A THBD NFYA MAGI2 ZNRF1 TMPRSS13 ABHD6 TBC1D13 OPRL1 BCL2 SUSD6 ZNF211 SLC7A1 DNAJC14 ZNF74 CDH18 RETREG3 CBX2 TRIM65 MIEF2 PDIK1L PI4KB HASPIN ZNF12 MEPCE TRAK1 ITPRIPL2 CYP2R1 MPZ RNPEPL1 TBX15 SP3 TGFBRAP1 PPP4R3A WRNIP1 ZNF699
Column: 13059_2016_878_MOESM3_ESM.xlsx-clusters_txt-clus5

Genes (1298): MRC2 XNDC1N ARHGAP45 CDC42BPG POLE MMP17 CDAN1 RHBDF1 LIN7B ARHGAP4 KRABD3 GLI4 SAPCD1 CHPF2 SLC16A3 RBM28 STC2 BTK MAPK13 SSH3 GOLGA8B SPRED3 GBA2 RETSAT TM7SF2 WDR6 TMEM214 SHROOM1 FOXRED1 TONSL TBC1D24 VWCE CAD GIPR IQCF3 MC1R POLA2 TMEM234 SLC38A7 TTC38 ABCC10 LTO1 AP3B2 PILRB NUP85 CACNA1I DGKZ PGGHG PC CACNA2D4 SLC4A2 KCNK7 TEDC1 ALKBH6 D2HGDH CDK11B PHKA2 RAD9A KIF18B FAM193B EFEMP2 AARS1 STIMATE-MUSTN1 RGL2 SPTBN2 WSB1 LTB4R2 ATP2A1 TRIOBP SPSB3 CLUH PIP5KL1 MICALL2 TBC1D10A STPG3 NAGK BTN3A3 NOC2L EXOC3 GCDH PEX6 TRMT44 ADSS1 GMIP C2CD2L TRIM66 TNK1 ZNF514 FAM50A ST6GALNAC6 GRIN2D MYO15B ABCB6 MYL5 PRDM15 RNF121 PROCA1 TMEM94 TMC4 MTERF4 IFT140 SRSF5 TMEM88 UPF3A HSPG2 GLI1 EXOC3L4 BRD2 PIK3R2 TYK2 TAOK2 TAS1R3 NUMA1 HSF4 ZNF784 LRRC71 CFAP119 TRMT2A ANPEP ICAM5 LAMB2 PIGQ SCN4A ANKRD13D MBD6 STRIP1 PKD1 ADGRD1 GGA1 NFKBID UPF1 SLC23A3 ADCY4 STK36 PAEP PODNL1 PPP1R16A CHKB RYR1 FAAH SEMA7A TBX1 ZNF513 DBN1 NFRKB ZFYVE19 ADCY6 PIDD1 RNF215 PANK4 TAF1C MUS81 STXBP2 PTK2B PLEKHM1 SRRT OSGEP TMEM175 MYH7B DMPK ACIN1 SLC12A4 EMILIN3 MROH1 DLG5 PLEKHH1 UFSP1 CUL7 IZUMO1 STING1 LTBP4 USP19 SLC2A11 TRIP10 GMPPB PPRC1 CNKSR1 GCN1 FHOD1 MYO1C ARHGEF2 CBX8 CCDC17 MUTYH ARFGAP2 PCED1A C1orf159 FTCD YPEL4 MAPK8IP3 METTL22 MIB2 METTL17 CCND1 DDX55 PWP2 CAMTA2 PNMA3 AKNA DYRK1B PAN2 DDX51 SLC38A10 MFGE8 ATOSB IDUA ANKS3 MED12 ZSWIM8 MAN2A2 BUB1B VPS33B SURF6 USF1 MRI1 ADAMTS14 UNKL PBX2 NHLRC4 ADGRE5 AMT UVSSA HRC L1CAM NPIPA1 PCSK7 BCL2L2-PABPN1 SLC15A2 CIAO1 RECQL5 CPT1B ADAMTS13 DOCK6 HERC2 ADCY7 MICAL1 ABHD11 CCDC61 NRDE2 POFUT2 PTPN18 STX1B CACNB1 NCSTN SEMA3B QTRT1 ASIC1 LPIN3 MAPK11 FLAD1 KDM5C EME2 PITPNM1 CIDEB ARHGAP39 EPS8L1 HOXB4 SRC PRMT7 DCAF15 RUSF1 DNASE1L2 EHBP1L1 GPSM1 SSC5D RABGGTA MAP3K10 RNF31 GTPBP3 DAPK2 GABBR1 RASGRP2 PPM1M GDPD5 DNMT1 GGA2 NSUN2 BRSK1 KDM6B ZAP70 LTK CPNE7 B4GALNT4 HDAC1 CYSRT1 PELP1 PPFIA3 PRSS27 SPATA20 EPN2 E4F1 WBP1 GAA PLD2 SLC6A13 SYVN1 MIGA2 MYH3 ANKZF1 SH3TC1 ZNF316 MAST3 TSR1 PFAS SNX32 OSBPL7 EVI5L STX4 PIF1 TEP1 BSCL2 ERICH1 WDR91 TMEM259 KLHDC4 DDX39A PCOLCE DDX23 ITGB1BP2 PPP6R2 HYOU1 PGS1 RNF207 MYO18B NAPRT TRIM3 SAP30BP ABCA3 THOP1 ACE GYS1 CASKIN2 CHAF1A CTIF HAUS5 DPAGT1 TNS2 ENTPD6 DGKA ROBO3 PTOV1 WDR90 TBC1D9B SLC9A5 GADD45B ZMYM3 ACP2 CCDC78 MNT MED24 AKAP8 TOP3B COG4 HAPLN2 PPP1R3F TAP2 ZMIZ2 SLC75A1 NECAB3 ACAP1 PHF12 MINK1 NOTCH3 ARAP1 UBA7 TIMM44 NR1H3 TRPM4 GCKR DOT1L ZGPAT MARS1 PARP3 CARD9 TUBGCP6 POLL GABRE UNC5CL GOLGA8A CEP85 HOXC9 ARHGEF40 PIAS4 PLEKHN1 MMP14 CLIC3 LIG1 AGER C19orf33 ADAMTS10 FMNL1 ENO3 TCOF1 SZT2 SEC31B PLXNB2 PIGG PIEZO1 ZNF653 ATP13A1 HDAC10 SIRT7 SLCO2B1 SS18L1 PLEKHG4 SUPT5H CARS2 HSD17B14 ARFIP2 ABCA7 UNC13A CCNL2 LTB4R SLX4 SMTN PICK1 RGS14 VAMP1 PKMYT1 CLCN2 STIM2 SLC49A3 USP35 TMEM74B ACAD8 NOP2 ARHGEF11 RRP1 FAAP100 QSOX2 DGKD TGM1 SACK1E PTGES3L-AARSD1 FLYWCH1 ZNF692 TMEM106A CBFA2T3 RABEP2 RENBP SCART1 APBB3 DNAH1 BCAM MEF2D CLK3 ELMO3 AKAP8L HNRNPH1 DHX30 KMT5A UQCC1 GSTM2 FASTK SEPTIN5 GSDMB DEF6 GAK NRBP2 CIC SIRAL2 COX6B2 SPG7 GPATCH3 ACAD10 HARS2 IRF9 ARSA METTL25B DGCR8 IP6K2 DDX39B LZTR1 LOC400499 SLC3A2 ANKRD23 MEGF8 REXO1 STARD9 ITFG2 LRRC45 PHKG2 KRI1 NDUFV1 MLLT10 GOLGA2 GORASP1 LRSAM1 ESPN ACTR1B EHMT1 RASIP1 SCRIB SYTL4 MBD1 TSPYL2 SPACA6 CTNND1 NIT1 NUDT14 CEP250 PPP2R5B LMTK3 TRPV6 DMAP1 LLGL2 CAPN1 NOL3 AZU1 PPP1R37 ATXN7L2 KLC4 MAST2 KASH5 HID1 INPP5E FHIP2B KAT5 RNF40 PRKRIP1 MAP2K7 ZNF691 TRIM25 NPAS1 MOV10 CDK10 LMBR1L ENGASE HAPLN3 RABL6 ZNF251 SMG9 SEMA4C RELA MAP3K6 AMPD2 OPLAH RHOT2 MSH5 OBSCN UNC13D UBTF NISCH ATG2A SIDT2 CEP164 TSPOAP1 LAMA5 PLCB3 MOK SLC33A2 PPP1R10 MTA1 POLM ZNF282 PLAUR FANCG SCRN2 POLR2A AZIN2 LUC7L VARS2 TAFAZZIN TMUB2 LTBP3 ATP8B3 PKP3 BRICD5 RTEL1 ADAM8 ACAD9 ANKLE1 CSTF3 KCNAB3 BRD9 SLC12A7 CAPN10 ABCC5 SRPK3 KCNAB2 SLC39A13 CEMP1 TAGLN RPAP1 TCIRG1 ZNF202 COL7A1 ULK1 VAV1 TRAPPC14 PCYT2 EXD3 RAB26 IRF1 MST1 EXOC7 RNASEH2C MNMIP1 GTSE1 TPPP2 SHARPIN KCNT1 REC8 CCDC9 STAC3 TARDBP TMEM240 IKBKB ZNF783 RBM6 ZNF384 BAIAP2 ALOX5 ESRRB SMPD3 EIF2B4 AP5Z1 FBF1 CRELD1 GDPD3 FBRS ZC3H3 SPATA33 MTG1 PRELID3A EIF4A2 HMGCS1 ARHGEF1 HAGHL PITPNM2 GPR162 ISYNA1 TRIM45 MSTO1 SPPL2B ODAD4 SLC27A1 THBS3 NPR2 SPIN3 GLYR1 NDRG2 SRCAP TRMT1 DYNLT4 MIIP SETD4 NT5DC4 CCDC88C TMEM145 PTPN23 SULT1A2 STRIP2 PCSK4 SLC16A8 WDR97 PHF8 POMT2 ALAD PTCD1 TRIM39 KAT2A TFR2 UNC45A PPFIA4 PPP6R1 ITGA7 GIGYF1 FUS DLX1 SNRNP70 UBE2O COQ8A CLDN15 SLC25A22 NEURL4 GTPBP2 IL17RC FAM219B POLG2 GALT ADCK5 MAPK15 KDM4A FOXH1 TREX1 FADS3 EML3 TEPSIN CTC1 C1S CRAMP1 TBC1D17 TRAF2 ITGA2B ZFPM1 ZBTB45 CC2D1A APBA3 ZFYVE27 LRRC56 GGCX PRR14 RNF44 AGPAT4 MEGF6 TSC2 SCAF1 DQX1 ACADVL PARP2 ARVCF GUCA1B CTNS TCF25 BEST1 SELENOO STARD3 RAPGEF3 FSCN2 DPF3 PIGO BTN3A1 MZF1 YJU2B KDM4B SLC29A2 SCNN1D WDR73 RRAGB PDLIM7 GPT KCND1 MCM3AP ERCC2 GRB7 KEL POLR3E SMG5 ZNF175 LMNTD2 CDK9 STK25 MYO18A CLASRP CRTC2 AGRN P3H3 ZMYND10 RNF123 ABTB1 ZNF512B CUL9 ATF5 TNRC18 P2RX1 HAUS3 CMTR1 PLXNB1 WHRN INTS3 LAS1L FCHSD1 ARHGAP33 EIF3B ZC3H12A METTL3 CACNB3 PBX4 GSDMD ODAD1 RCCD1 ZNF331 MATCAP1 CCHCR1 STRA6 ZBTB48 ATN1 IFT122 JMJD7-PLA2G4B MIDN ARGLU1 TOM1 MPIG6B CPZ HGS AQP10 PTPN7 BRD8 PLA2G6 FBXO44 PGAP3 POLG PLXNB3 PHLDB1 DDB2 WDR59 CCDC74A HDC SHFL IQCC DAPK3 DUS1L ARHGEF19 DHX38 FBXL6 C20orf96 CLK1 CEL ITGAX SAFB2 BRAT1 TMEM44 SGSM3 TMEM91 DHX34 MYO9B SON WASHC1 DUS3L SLC26A6 ADAMTSL5 OSBPL5 TMEM86B AP2A2 IQGAP3 SBNO2 ACAP3 CATSPERH CDK5RAP3 MLXIPL GDI1 TMC6 CARD10 MIA SCARF1 HNRNPH3 KLK2 PLK3 ARMH3 POLRMT PLCG1 STAT2 ZBTB17 CFAP53 ASB1 RHPN1 TRIM11 MST1R CTTN ANKRD52 ACSL6 MAD1L1 ENTR1 XAB2 CORO7 CCS NOP9 TNFRSF14 ATXN2L KCNIP2 PGP DENND4B QTGAL GRIPAP1 PTDSS2 PHLDB3 GTF2H4 RECQL4 ZNF266 CBS FHIP1B PIP4P1 CLEC18B P2RX6 TACC3 ATP2A3 ITGA5 SDHA TTC31 ARAP3 C21orf58 CDH24 PARP10 BICRA BBS1 TRIM15 HLA-DOB IFT172 UNC93B1 DGKQ NRBP1 ASIC4 DGLUCY SLC5A6 RTKN ZNF707 TTLL3 PIAS3 NADSYN1 TBC1D10C ANKMY1 CREBBP HEMK1 BTNL9 COXFA4L2 MAN2C1 TNFAIP3 CES3 NLRP1 ACSF2 WDR46 SYTL1 DNM1 NOL6 HECTD3 CCDC154 MYBBP1A ZNF839 DGAT1 BANP FGFR3 NXF1 CCDC137 ANKRD11 DDX11 DNM2 DNASE1 P3H1 PRSS53 XRCC3 SNAPC4 KLC2 MYO1A HEXIM1 SEMA4B IL23A EDC4 SLC26A11 CDCA3 CCDC142 BTN2A1 RHOBTB1 INAFM1 THTPA RHBDL1 ELMOD3 MGRN1 GPAA1 ATF6B TRIM41 MTMR11 INO80B DBF4B PLCB2 PRICKLE3 RRP12 CLTCL1 DRC4 TMEM25 SUN1 SUGP1 DLG4 PSEN2 FBXW9 DOK3 SPRYD3 MVD PBXIP1 SPIRE2 MSI2 LRCH4 LRRC24 TSKS CTSF C8G TTC21A TMC8 CEP131 NIBAN2 PDE2A AARS2 SRRM2 INO80E CLN8 KIF22 TLE6 FOS TAB1 LRRC27 NDOR1 PER1 CD2BP2 UBXN11 PABPC1L NBEAL2 PSD4 FRMD4A CC2D1B GTPBP1 TSLIG3C COL9A2 NOP56 BRME1 PNPLA7 TRAIP TNNC1 GALNS EIF2B5 JMJD7 TPM2 L3MBTL1 AARSD1 ZDHHC8 SUOX SLC6A8 DHX58 RELT TRMT11 KISS1R ANAPC2 NDST2 SFI1 GP1BB TJAP1 GGT7 SLC22A31 ERCC3 PHRF1 MAMDC4 DZIP1L PPT2 AGAP6 SMPD2 SREBF1 DHRS1 FCHO1 PAQR6 PATL2 NFATC4 TXNRD2 AP3M2 MRPL38 CNDP2 ANKRD9 RALGDS ZNF333 CPSF1 CSAD USP20 PLXNA1 RADIL CLSTN3 WDR62 LONP1 PPIL2 CSKMT FTSJ3 NADK ERF ESPL1 CNTROB MAPK12 BRF1 KIFC1 PCGF3 ASPSCR1 BAIAP3 UBE2C KIFC2 SGSM2 CDK11A LETM1 ZNF274 ABO FANCA CRACR2B SPOCK2 HNRNPAB FDPS KLHL17 RRBP1 RELL2 BCS1L ADAM15 BICDL1 UCKL1 GPC2 LST1 INPPL1 DDB1 TSNARE1 RGL3 POMT1 POR PAPLN ABCA2 VPS52 ISL2 SYNE4 NAT9 ACTR5 NPHP4 MPND AP1G2 CXXC1 CCER2 CLK2 EGFL8 TBX6 GGA3 KANSL2 RBM17 RAD54L MAPRE3 PYCR3 KDM8 HDAC7 ASIC3 ANO8 AAAS WNK4 AGAP3 CROCC FZR1 SPEG TNFAIP2 UBALD1 NCKIPSD PRR12 STAT6 RSRP1 SH2B1 DNAJC11 SLC25A35 WRAP53 LMF2 SPIN2B FLCN ARFGAP1 MRPS25 OBSL1 MAFK SGSH ACHE ZNF335 DCAF4 HGSNAT SLC6A9 MAPKBP1 CEP72 TVP23C-CDRT4 HYI BTBD19 SYNGAP1 TNPO2 LRP5 PABPN1 PMFBP1 BSDC1 RPS6KL1 PEX5 SIN3B SPAG4 NOXA1 SIRT6 DHX37 STX16 KPTN C1QTNF12 LDB1 ARHGAP27 ARRDC1 KYAT1 OGDHL HMG20B SART3 SLC34A3 CRTC1 ASGR1 HDAC6 SEMA6C VEGFA SYMPK DCTN1 NR1H2 PLXNA3 TMEM53 PNCK TEDC2 HCN3 CXCL3 INTS1 CYTH2 TECPR1 ULK3 INTS11 TSPAN4 PRR22 LMNB1 ARMCX6 PUS1 E2F1 OS9 DPP7 PCF11 NCDN RAPGEFL1 CHTF18 RPS6KA4 MAN1B1 SEMA6A VILL ATG16L2 MLLT1 ZC3H18 ABCF3 STAT5A WDR45 DHX16 AGBL2 GNL3 MKS1 CDK18 STK11IP CCDC57 EML2 NAA40 TREX2 ING5 CARMIL2 PASK RAD52 LPCAT4 MADD ZNF276 PNPLA2 PDIA2 ZNF598 MED16 JAG2 TPCN1 NAALADL1 ADARB1 NALF1 ELL DDX5 SKIC2 SLC2A8 MPP3 IGHMBP2 ACCS CENPT JAKMIP3 HIP1R CSNK1D TP53 CLDN7 DNAJC17 FKBP10 PARP6 BTN2A2 USP21 PYGB PNKP CCDC159 FGFR4 RIPOR3 PRPF3 FBXW4 TCEA2 LIMK2 CALCOCO1 TCAP DVL1 DPH7 PDE4C PCNT TTLL4 ANO9 U2AF2 FBH1 NCKAP5L MSS51 FASTKD4 BNIPL DDR1 RBP5 CTSW PPP1R12C ABHD17A MPPE1 TMEM143 TMEM63A ATRIP ACSF3 IDH3G UBP1
Column: 13059_2016_878_MOESM3_ESM.xlsx-clusters_txt-clus6

Paper: PMC4756407 (part 2 of 3)
